Paper: PMC12154559
Source: Rummagene, which extracts columns of genes from supplementary tables. Genes are given as human symbols even where the study used another organism, and not in the table's order.

Column: ijms-26-05196.nxml-Table_2-Gene
Genes (17): AMBP, CD14, CRP, FGL1, IGFBP2, IGFBP4, LBP, MAN1A1, NID1, ORM1, PTGDS, SAA1, SAA2, SERPINA1, SERPINA10, SERPINA3, TIMP1

Column: ijms-26-05196.nxml-Table_3-Unnamed_1
Genes (27): AMBP, APOE, CD14, COMP, CPN2, CRP, F13B, FCN3, FGL1, GGH, GPX3, IGF1, IGFBP2, ITIH3, LBP, MAN1A1, NID1, OAF, ORM1, SAA1, SAA2, SERPINA1, SERPINA10, SERPINA3, SERPINF1, TIMP1, TNXB
